Gene lists read by software from the paper's tables and supplementary files (Rummagene). Names were converted to human gene symbols, whatever the organism studied; row order is not kept.

Genes (8): IL10RA IL2RA IL2RB IRF9 JAK2 STAT1 STAT2 STAT4
Column: ol-20-02-1127.nxml--Correlated_gene
Caption: genes were discovered to be enriched in the JAK/STAT signaling pathway (Fig. 2A and **Table III**)  Gene enrichment in the JAK/STAT signaling pathwaySTAT1Interferon γIL2RAIL2RBSTAT2JAK2STAT4IL10RAIRF9

Paper: PMC7377091
